Paper: PMC9417991
Source: Rummagene, which extracts columns of genes from supplementary tables. Genes are given as human symbols even where the study used another organism, and not in the table's order.

Column: 41375_2022_1650_MOESM2_ESM.xlsx-NGS_dataset-Gene_refGene
Caption: Mutational Dataset
Genes (200): ABCA12 ACIN1 ACSS3 ADGRV1 ALK ANKRD26 ARID1A ARID2 ASXL1 ASXL2 ATRX BAP1 BCL10 BCOR BCORL1 BCR BRAF BRCC3 BRINP3 C6 CBL CCND2 CDHR1 CEBPA CNNM2 COPRS CREBBP CSF1R CSF2RB CSF3R CSMD1 CSMD2 CTC1 CTCF CUX1 DCC DDX41 DDX54 DHX15 DHX33 DICER1 DIS3 DKC1 DNAH9 DNM2 DNMT3A DNMT3B DYNC1H1 EED EEFSEC EGFR EP300 EPHA6 ETV6 EVI2B EZH2 FAT4 FBXW7 FGFR2 FLG FLT3 FOXP1 GALNT11 GALNTL5 GATA1 GATA2 GFI1 GIGYF2 GNAS HAX1 HCN1 HIPK2 HNRNPK HRAS IDH1 IDH2 IDNK INPP5D IRF4 JAK1 JAK2 JAK3 JARID2 KAT6A KDM5C KDM6A KDR KIT KMT2A KMT2C KMT2D KMT2E KRAS LAMA1 LAMC3 MAP3K10 MAP3K11 MAP3K4 MAP3K9 MGA MN1 MPL MYC MYH9 MYLK2 MYO1F NCOA7 NF1 NF2 NFE2 NFE2L1 NOTCH1 NPM1 NRAS NRXN1 NRXN3 NSD1 NSD2 NTRK1 NTRK3 NUMA1 NUP98 NXF1 OBSCN PAX5 PDGFB PDGFRB PHF6 PHIP PHKG1 PLEKHH1 PLEKHS1 PPM1D PRKAG2 PRPF40A PRPF40B PRPF8 PTEN PTPN11 PTPRF PTPRT RAB11FIP4 RAD21 RAD50 RAD51 RASA2 RASA3 RASEF RASGRF1 RBBP5 RBBP6 RET RMI1 ROBO1 ROBO2 RPS6KA2 RPS6KA3 RPS6KA6 RRAS RUNX1 RYR2 SAMHD1 SETBP1 SETD2 SETDB1 SF1 SF3A1 SF3B1 SH2B3 SMC1A SMC3 SMG1 SPI1 SPRED2 SRCAP SRSF2 STAG2 STAT5A SUZ12 SYNE1 TCIRG1 TERT TET1 TET2 TINF2 TNK1 TNK2 TP53 TTC39A U2AF1 UBXN11 WAC WRAP53 WT1 YLPM1 ZBTB33 ZBTB7A ZMYM3 ZNF318 ZRSR2
